Source: Rummagene, which extracts columns of genes from supplementary tables. Genes are given as human symbols even where the study used another organism, and not in the table's order.

Genes (24): MX1, HERC5, OAS2, IFI44, RTP4, GAPDH, EPSTI1, CMPK2, LAMP3, ACTB, RSAD2, IFIT3, OAS3, IFI27, LY6E, IFIT1, YWHAZ, UBC, OAS1, IFI44L, IFI6, PLSCR1, USP18, SIGLEC1
Column: ART-77-1726-s002.docx-0-Target_gene

Paper: PMC12750138
